Paper: PMC12123037 (part 2 of 3)
Gene lists read by software from the paper's tables and supplementary files (Rummagene). Names were converted to human gene symbols, whatever the organism studied; row order is not kept.

Column: 41467_2025_60144_MOESM2_ESM.xlsx-DMSO-3_Proteins-Gene_name
Genes (2046): GFPT1, BCCIP, TMEM109, RAB21, RRM1, RPS7, KYAT3, TBCB, AK4, VBP1, PITRM1, TXLNG, EMC3, NUBP2, DRG2, MCM7, RBBP4, GGCT, NDRG3, ARL3, RTRAF, PTGES3, GATAD2A, NIPSNAP2, SLIRP, CUL3, BLVRB, MAP7D1, MYL6, EIF3M, DPH5, HMGN5, C1QBP, KPNA2, RCC2, DIS3, FLNA, SNRNP70, GC, ABCF2, ABRAXAS2, NOC3L, OSTF1, ZRANB2, TTC1, STX18, EIF3L, HMOX2, EIF6, RPL23, ASNS, SEPHS1, WDR48, TNPO2, HSPH1, P4HB, IGF2BP2, UBA6, TSLIG3B, CLIC1, MCM6, WDR77, GNS, PRDX2, MRPS2, UBQLN2, PM20D2, TWF2, NME1, CCDC43, HADHB, ILF2, PUF60, LZIC, DYNLT1, TELO2, CNN3, UQCRC1, UBE2V1, DYNC1LI1, DPM1, EEF1G, SART3, PDP1, RAD23A, RPS13, FKBP2, MVB12A, RAB7A, PLK1, PPP6R2, MBNL1, DBI, EIF3D, FTH1, CYC1, TLN1, TSLIG3A, HECTD1, PEPD, GTPBP1, IMPDH1, PPM1F, COMMD3, DCTN5, TFG, ATP5PO, GORASP2, SYNCRIP, RPS29, HYPK, ZNF326, MAP2K4, NUDT1, EIF2AK2, CA2, CYRIB, GNL1, PRDX3, CNOT11, PAFAH1B1, PTBP1, ANKFY1, ARL6IP1, UBE2M, NMT1, H2BC18, GNAQ, ACBD3, ROCK1, UBE2V2, NDUFS2, CSNK1A1L, GRSF1, MAP4, ISOC1, RNPEP, USP15, MARCKS, ALDH18A1, SETX, HSD17B12, RDX, RAB6A, XPOT, STXBP3, U2SURP, IGF2BP1, NOC4L, TEX10, MOB1B, COPS5, SF3B4, TFAM, PTMS, CDK4, TNPO3, PKM, UBE2L3, F2, SRP54, TOP2A, SF3B3, CRK, DLD, SLC25A3, HNRNPD, PNPT1, UCHL3, EIF2S3, AIP, STXBP1, NAGK, GSR, SMC1A, PSMD3, COTL1, DAP3, PDIA3, RAB1A, SF3B1, NCKAP1, ANXA11, FASN, SFPQ, MYL12B, WDR26, HYOU1, GOT1, UAP1, PPP3CB, RPL27A, RRP15, SAMM50, EXOSC7, UBE2T, MRPS31, PDCD6IP, MT-CO2, NAA15, LUC7L2, ACAA2, RANBP3, LARS2, BID, IRS4, AFG3L2, PPP1R2B, FKBP3, MATR3, ABCE1, OSTC, SRP14, SRP72, MINPP1, PPIB, RFC2, CTBP1, ECI1, PDCD5, ETFB, RPS23, CTNNA1, SLC25A6, SLC25A5, CPS1, FAM114A2, SRSF9, ALYREF, ATP1A1, GTF2I, ATP6V1C1, OSBP, TJP2, DDX17, CAPN1, PKN1, CSNK2A1, UROD, SNRPD3, AAMP, GNB1, CMBL, SFXN1, RALA, HADH, MSH6, GET4, KTN1, SNRPA1, PPIF, SAP18, RPLP2, LETM1, SH3BGRL, CAB39, UMPS, ACTB, SCP2, HSPA4, IDE, LANCL1, HSP90B1, PFKP, PPP6R3, DDX1, RPL7A, RPS6, SCPEP1, CCDC124, RRS1, SNX3, DNAJA2, EIF2B5, LOC102724023, ANXA6, RPS18, GAPVD1, CS, TKT, PIN4, SCAF8, GAMT, UBE2N, CARD14, ATP6V1D, PPP6R1, NUDCD3, NAP1L4, YWHAB, IPO11, NOMO2, DUSP9, PHAX, FARSB, PSMB7, XPO7, POGLUT3, TSPAN6, PPP2R2A, EPHX1, TPR, PGAM1, IRF2BP1, GALK1, PMPCA, ACSL4, MRPL46, TRMT61A, OXSR1, TUBA1A, CLUH, TUBA4B, AGK, DYNLL2, ARL8B, RPL17, TERF2IP, SLC3A2, TUBB4B, STAG2, TRIM4, RHOA, DDX21, SCAMP3, PEX14, TOE1, NCDN, DNAJC9, LPCAT1, TAB1, OGA, CBS, RPS2, MRPS34, TRMT112, PTPN11, NPM1, IKBIP, NIPSNAP3A, AASS, ABHD12B, G6PD, PFDN2, MTAP, DNM2, LARP4, PRPSAP2, KLC1, MAP2K2, PDIA6, NUCB2, NOLC1, GAPDH, SNX6, MAIP1, SRRT, CDC73, TRMT11, HPRT1, CTNNBL1, PYGB, RAN, POLR3C, BRIX1, MRPS17, TMEM97, CSNK2A2, DDX50, AKR1A1, GDI1, CSE1L, CUL4B, RUVBL2, RPL32, HNRNPU, JUP, GTF2B, IPO8, RPP30, TUBB, ATP5MF, SCFD1, CPOX, LTV1, PHGDH, RAB1B, KHDRBS1, ITSN2, DDI2, ATP1B3, ACTN2, MAPK3, ACADVL, PRKAR2A, DPP3, PSMA4, NSUN2, GMPS, PITPNB, MCM2, TK1, TSPO, ACTN4, PSMA2, RRM2B, MTOR, NIT2, FUBP1, CCT5, HNRNPR, RPL9, NAA16, GSTM2, RBM12, IRF2BP2, HMBS, DHRS7, NSFL1C, TSR2, PHPT1, IQGAP1, RPS25, ELP5, RBP4, PSMD14, NELFB, VPS45, HDAC2, RPL38, MBD3, RPS24, PAXBP1, CCNB1, QRICH1, NDUFA10, PDHX, FKBP8, CD276, UBA5, HNRNPK, RUFY1, ORC3, COPS7B, GLA, RCC1, PSMF1, PDCD4, DCTN1, RIOK1, SLC25A10, SSR4, MTDH, GIGYF2, SNAP29, ANXA5, PCBP3, PRDX5, MICALL1, YWHAH, PARK7, UNC45A, RPLP1, LYPLA1, SF3A1, PFAS, CLINT1, ARF3, EIF2S1, CDC123, MEMO1, GMFB, CPVL, BZW2, VKORC1L1, CFL1, PRDX4, ZNF512, PGP, CSDE1, GARS1, COPS3, TAF15, UBE2E2, HCFC1, PPIL4, GGA1, SSB, POLR2G, TYMS, ACTG1, UCHL5, CCAR1, OGFOD1, TRA2B, SARS1, PLS3, PSME3, KIF2C, LYAR, RSU1, FHL1, ACADM, CBR1, PLEKHA5, FABP5, ZNRD2, TNPO1, IRF3, C9, CUL2, SCYL2, RCN1, EIF1B, PRKCSH, NCAPD3, RPS16, EZR, MTHFD1, ULK3, PTPMT1, BCAP31, DSTN, TCP1, SRSF11, CAPN2, EIF4E, PRDX1, STARD9, SNRPC, RPN2, RAB5A, EMD, CSTF2, RPL3, GNPNAT1, PEX19, EEF1B2, RPS6KA3, KRABD5, AHCYL2, STK4, NDRG1, PCYOX1, ANP32B, CHERP, STMN1, CNBP, SDHB, GTF2A1, HSP90AA1, NONO, MMS19, SNAPIN, SCCPDH, XPO5, RPL11, HEBP1, GTF2F1, LACTB2, RPL35, MRPL44, TCEAL4, ATP6V1E1, PSMC6, SMC2, STAG1, FBXO22, HAS1, ELAVL1, RPN1, PMM2, COMMD9, GEMIN8, PSMD2, CSNK2B, RANBP1, ENO1, SAR1A, POLDIP2, VCL, SEC63, FAM3C, PABPN1, CAMK1, S100A11, CDK7, U2AF2, AAR2, MDH1, HARS1, KPNB1, EIF3C, TPM4, PICALM, IARS2, TRAPPC3, MCCC2, NARS1, RPS27A, TXLNA, ME2, SLC25A12, RPL27, SEC24C, SUCLG1, REEP6, EPS15L1, TMED10, ZC3H15, HSDL2, UBE2A, ACAT1, TFRC, ATP5F1B, GPS1, ALB, EFL1, CIAO1, MYDGF, HMGB2, TUBGCP2, RPL26L1, NRBP1, PLCH1, DCC, EDRF1, MYH10, MICU1, PHF6, MICOS13, OXA1L, COX4I1, BYSL, FXR2, CNPY2, HINT1, VTA1, FANCD2, IDH2, PRPF19, OXCT1, VCP, MAGED2, DCUN1D5, PGRMC2, PSMD7, MT-ATP6, PRCP, YES1, BAX, SBDS, UBE2S, YBX1, SEC23B, APOH, HNRNPA2B1, CBX3, SND1, TMOD3, PAICS, GOSR1, CKAP5, EEF2, RAB14, HNRNPH1, SLC25A24, RO60, ORC4, MPPED2, TUBB2B, CDK1, TCERG1, TIMMDC1, BKGD, EIF3J, HNRNPUL2, RPL13A, ENAH, HMCN1, DAZAP1, PSMC3, INTS14, CETN2, EFTUD2, TOP1MT, TTC4, LMAN1, AKT2, GNL3, LSM8, AIMP1, SHMT1, NAA10, NOL9, PLD3, YARS1, HTATSF1, COPE, TARDBP, RPL24, SNRPE, RPL10, APEX1, CPSF3, PTP4A1, HDLBP, MTREX, ENOPH1, USP14, GPD1L, ARF4, MOCS2, PRXL2A, AKR7A2, TIGAR, CAND2, AGPAT1, RPL10A, HSPA9, FANCI, CCDC47, TSPAN3, MTHFD2, SPTAN1, MRPS23, TRPC4AP, SYAP1, HIBCH, IFRD1, SF3A3, PSMC5, PTPN1, GLTP, TSFM, EIF2B3, STAU1, NASP, OAT, SH3GL1, PELO, MRPS35, SLC7A5, EIF4H, PUS1, HK1, PDS5A, APEH, HERC6, SAMHD1, LSM14A, SUMO1, LSM3, CAP1, FASTKD4, ETFDH, DEK, MRPS7, CHMP4B, AK2, PGAM5, PGK1, MCM4, CAND1, AFDN, ATP6V1B2, KHSRP, CYB5B, NDUFA9, PES1, ACAD11, CANX, PGD, TOMM22, OCIAD1, BLMH, A1BG, BPIFA3, NUP93, GCDH, TST, ADI1, TOMM70, ADRM1, SPC25, ALDH1B1, HINT2, APOE, GINS3, SUMF2, TXN, TRIP13, PGRMC1, RAB3GAP1, GANAB, PSMG1, CTH, PRMT5, COPZ1, SEC11A, TXNDC17, SEC22B, DBNL, ILK, CBLN4, TRNT1, INTS3, ELAC2, PURA, MAPRE1, CKMT1A, UBE2O, POLR3A, UBXN1, PNO1, STAT1, SERPINF1, VAPB, CREG1, RPS10, METTL13, LONP1, BABAM2, FAM50A, DDX46, KIF11, MTHFD1L, XPNPEP1, TXNL1, HDGF, EMC2, AP1G1, POLDIP3, TPI1, SNX2, DYNC1I2, PRIM1, BSG, GSPT1, TXNDC5, CAPRIN1, C4A, DFFA, NAA50, HNRNPDL, CLTC, HSPA1A, ARHGEF2, DCPS, ACOT7, GCN1, ATXN2L, DPYSL5, PDAP1, VTN, PSMD13, WAPL, RTCA, PARP1, RAB15, ECH1, SUPT5H, MACROD1, H2BC21, LYRM7, HDHD5, RPL6, PDHB, GSTK1, PSMA7, RPL19, MRPL12, CNP, ISOC2, ILF3, CCT3, CEP170, UBLCP1, RWDD1, RPL28, FAM162A, ATAD3A, GRWD1, FSCN1, ISYNA1, EXOSC2, SNRPB, XPNPEP3, BCL2L13, RPRD1B, THUMPD1, RPL29, DNM1L, SEC31A, PRKAR1A, RBM10, AKAP12, COPG2, APOBEC3C, DHX38, MCMBP, RBAK, SIRT3, MYBBP1A, RNH1, HPF1, ACLY, PITPNA, FDFT1, HNRNPA1, IPO4, EIF3B, TSNAX, NAE1, SLC25A1, MRE11, PSPC1, MESD, RMP64, HNRNPUL1, EHD4, ACTR1A, COPS2, MOGS, AP2A1, SSBP1, LIN7A, CUL1, SERBP1, HIKESHI, NIPSNAP1, EIF5B, SCRIB, PTMA, KPNA3, STK39, MARCKSL1, ABI2, SKIC8, MTX2, SNRPD2, NDUFV1, CCT4, RSL1D1, GEMIN2, DHX9, NDUFS1, FKBP4, PDCD2L, EIF3A, SRSF2, GABARAPL2, ATP5MG, MGST3, ANKRD28, HSPBP1, ECPAS, TSR1, CNTNAP4, EIF5A, PELP1, AGPS, CLPP, CASP6, RPP40, LTA4H, WBP2, NELFA, MAPK1, USP7, GLRX3, SNW1, TTI1, KIF5B, NAA25, CDKN2A, RPSA, HNRNPH2, MTMR14, IMMT, HSPA8, CNDP2, EIF2B2, QKI, NIT1, CCAR2, PFN2, PHB1, AASDHPPT, COPS8, FLII, HSPA14, ACAD9, SERPINH1, EIF1AX, ACAP2, SEPTIN7, ALDH7A1, PSMB5, SEC23IP, ADK, NUDT2, PSMB4, ARFIP2, UBE2D3, ECHDC1, COASY, PSIP1, RPS17, PMPCB, NAP1L1, RFK, SUGT1, NOP58, TALDO1, ERLIN2, NUCLEOLIN, POLR2H, RPS26, NT5DC1, DNAJB11, PSMD1, NDUFAF4, TUBA1C, TBC1D4, PPA2, TMED9, SARNP, FKBP10, HSPE1, LIPA, ERO1A, HIBADH, TMEM163, RBM3, MOB4, EIF4G3, PRPF40A, RBFOX2, CFI, GLUD1, TTC38, SOD2, CADM1, SRI, CPNE3, MAPRE2, GOLGB1, RFC3, G3BP1, NAMPT, RAB9A, TOR1AIP1, M6PR, CUL5, COX5A, PPP4R3A, LMNB1, IPO7, HDDC2, BPNT1, BZW1, SF3A2, CAPZA1, CNOT7, OSBPL9, TXNDC12, SAE1, NUDC, HDAC1, TUFM, PRIM2, RPL36A, IST1, RBM39, DDRGK1, PLS1, G3BP2, MAT2A, CLTA, ADSS2, NDUFS3, SHPK, RDH11, TPT1, LUC7L, EIF2S2, RAP1B, GSK3A, TMED2, EIF3E, LIMD1, SNCA, YJU2, UBAP2L, MCM3, RPA3, DHFR, MPI, CBX5, RPL5, RBM22, COPRS, SRPRA, EXOSC5, GINS2, SNX5, STRN, ACTR2, LRPPRC, PNP, THOC3, RPL34, NDUFA8, STOML2, DARS2, RIMOC1, IRAK1, SEC23A, TUBG1, SERPINA7, PDHA1, HSD17B4, XRCC6, PCMT1, CTTN, GEMIN5, LSM1, RPS15A, ARPC2, PEBP1, DYNC1H1, RPL13, MRPL9, C3, ELOB, TBCA, MSI1, EPB41L2, RANBP6, BCLAF1, NUCB1, SF1, ATG3, PDXK, CDC16, ADPGK, TMX1, BCAT1, BROX, PTPA, USP9X, SMC3, TMEM14C, AKAP8L, HSD17B10, BPHL, GLO1, FIS1, RAD23B, PPP6C, STUB1, LRRC47, SLC4A1AP, PSMB3, FAF2, NPLOC4, DUSP3, LUM, DLAT, DRG1, CCNH, JMJD6, TSN, CHMP3, GPKOW, PPP5C, PPP1CA, UGGT1, PIK3R2, ATP5F1C, ALDH9A1, DRC7, DOP1B, PIR, GPI, TMED1, HSPA4L, KPNA7, SUCLA2, CDK2, MRI1, HEXB, GSTO1, RPL30, RAB10, FLNC, PSME1, IDH3B, TUBB2A, APRT, GLS, TUBB4A, ACTN1, TXNRD1, RARS1, BAG6, DLST, DDAH1, CTPS2, DNMT1, F10, LTN1, STRIP1, NUTF2, FAU, CCT6A, COPS4, DDX5, THOP1, DCTPP1, NUDT5, VPS4A, EWSR1, TUBB6, DDOST, RIC8A, XPO6, IAH1, STX12, UPF3B, ADSL, EIF4G2, EARS2, FLNB, NLE1, P4HA1, RPS4X, PSMA6, EIF4A2, NCAPH, EXOSC4, CHAF1B, RBMX, EIF5, SERPINB1, MRPL47, PA2G4, NHLRC2, SGTA, ECHS1, HLA-C, CUTA, MCM5, DCPH1, NPM3, CD2BP2, SDHA, STK38, PPP2R5D, UGP2, COPS6, WDR82, PSMC2, RAB40C, BTF3L4, GMPR2, HSPA5, TRIM21, RBM26, VAT1, MCTS1, CIAPIN1, TUBB3, TPRKB, CHAMP1, DBN1, ITPA, EIF4A1, ERP44, TOMM20, NUP50, RMDN1, DCTN2, IVD, GIPC1, PI4K2A, UBE2G1, SNRPD1, SNRNP200, DLG1, NOP2, CAT, EEF1D, RPS19, RPL35A, TOMM40, DDX19B, MIF, LRRC59, XRN2, ACO1, GSTM3, KCTD12, LSM12, GMNN, DPYSL2, TRIM28, PHF5A, HNRNPL, PPP1CC, EIF2B1, UFD1, PDCL3, PPP2R1A, DENR, HEXA, CDK5, NHERF1, SPIN1, PRPSAP1, NUP62, DDX6, FAHD2A, UBA1, DDX3X, PLPBP, ZNF207, FAH, ANP32E, PRPF6, CBFB, U2AF1, UFL1, RPS3, RAC1, RPE, PRMT1, DERA, HSPB1, CLNS1A, PSME2, TRMT10C, RPL21, SRPRB, SEPTIN11, RBM4, YWHAQ, SEC13, IDI1, RAB11B, SYPL1, RANGAP1, MRPS5, AKR1E2, EIF4G1, FKBP5, APOA1, TARS1, ABCF1, AP1M1, SLC25A13, PRRC1, GINS4, TKFC, RAB5B, YARS2, LTF, HADHA, ARHGDIA, PSMD4, DNPH1, KARS1, ZNF598, DDX39A, RPS11, ACOT1, GNAS, PEF1, ABHD12, RBM42, SUB1, LDHAL6B, NCSTN, VARS1, LUC7L3, ARF5, P3H1, CLASP1, HNRNPA0, TMED5, PUM1, TTYH3, UQCRC2, UBA3, PPME1, TMA16, OXSM, SNRPA, GDI2, TAMM41, FUS, RFC4, SUPV3L1, SSR1, APIP, AIFM1, RAB5C, RBM8A, EXOSC9, PSPH, CRKL, NCLN, CYCS, TBCK, ARPC5, BTF3, TRAP1, TLK2, PSMA1, PPP2CB, RTN3, NSDHL, STK26, CDC5L, ZC3HAV1L, FNBP4, DDX39B, LDHA, POLR1C, TLE1, GAA, MTARC1, PPM1B, YRDC, NACA, GRHPR, RPL22, HIGD2A, ALDOC, SLC1A5, LAP3, ZW10, SMC4, DCAKD, VDAC2, VPS35L, NT5C2, POR, UBFD1, CIRBP, CSNK1E, HGS, WARS1, NDUFS7, FKBP7, CYFIP2, TMEM33, SMARCA5, ANP32A, H2AC20, NPEPPS, MRPL39, HK2, SAR1B, RPA1, ALDH2, PFN1, ALDH5A1, PSMD11, PYCR1, SUMO2, ANXA2, UBE2K, PTRH2, UBA2, IDH1, ATP5PB, ARF6, RFC5, CSRP2, PPIC, METAP1, TARS2, NAPA, CRYZ, UBE2C, CAPNS1, MARS1, CCDC6, CTSD, H1-10, CTNND1, SEPTIN9, PDE12, CAMK2D, RPL12, RUVBL1, AP1B1, CKAP4, SPCS2, LSM5, PYCR2, CALM1, TBCE, CDC37, IFIT5, ATP6V1G2, TRAPPC5, DDB1, DDT, FDXR, LYPLAL1, SUCLG2, HSPD1, DNAJC8, TCOF1, APMAP, PRPS2, PIGS, TP53RK, RAVER1, SRP68, PLBD2, DPF2, SUN2, PRORP, IDH3A, WDR64, SERPINC1, EIF3H, WDR1, MRPS25, FLAD1, ERP29, POLE3, PAPSS1, DIAPH1, NME2, PPIH, ESD, HSP90AB1, ATP6V1A, PRKDC, VIM, MAD2L1, PRPS1, PSMD10, CLIC4, H3-3A, NUCKS1, TCEA1, MAP2K1, FADD, SNRPG, RPL37, HNRNPH3, CHCHD3, GTPBP4, ILDR1, GET3, UBE2I, STX7, DHPS, VPS35, TIMM44, PRPF31, SPR, GNB2, H1-3, RPL7, AARS2, SH3GLB1, ALDH1L2, YWHAZ, SMAP1, EPB41, HMGB3, DNAJC7, CTNNB1, TUBA4A, NRAS, COPB1, RPL4, UQCRFS1, EDC3, RPL36, PAIP1, SART1, CPNE1, CSTB, NT5DC2, SERPINB6, HAT1, NLN, UGDH, LDHB, RAB35, PBK, CTSC, GALNT2, PSMA3, RTCB, USO1, HEBP2, AARS1, RPL37A, HPX, FMR1, CCT7, GPD2, ITIH2, TBC1D8B, HMGB1, KIFBP, VPS29, NCBP1, PSMD6, CYB5A, EXOSC3, MFAP1, GLB1, TIMM50, BLVRA, MAT2B, TUBAL3, COPG1, GLMN, RPL18A, RPS21, CYB5R3, VDAC3, TTLL12, PPT1, EIF3F, XIAP, VAPA, PRDX6, PFDN5, GNA12, IFIT1, FH, CTPS1, LARS1, RPS27, TRIP12, RPL18, CKB, HEATR3, SNX12, MAP3K7, NELFCD, NAXE, RPL31, GNPDA1, ERI3, HNRNPC, NANS, CHTOP, AFM, SSRP1, BUB3, HNRNPA3, CFL2, REEP5, MTCH2, PABPC1, OGDH, AFP, TRIM25, XRCC5, PCBP2, AK1, PUS7, ACP1, GSS, PCNP, RAP1GDS1, SNRPF, JPT1, NTPCR, PSMC1, PCK2, HMGCS1, ACTR1B, MAPK14, MTA1, PC, SRSF7, CDK11A, UBQLN1, CCNQ, ANXA4, GSTP1, DUT, RPL8, FEN1, MTPN, YWHAE, CHORDC1, ATP1B1, ACTA1, ERH, SAAL1, DHX30, NCAPG, RAP2B, TACC3, ABRACL, SUPT16H, YWHAG, OTUD6B, MSH2, PAFAH1B3, DRAP1, CACYBP, NOP56, ZPR1, LARP1, AP2A2, GSN, GINS1, ATXN10, EXOSC10, EIF3G, EPRS1, TPP1, HUWE1, VAMP3, NOSIP, NOP16, PSMB1, DNAJB1, HNRNPF, PJA1, KPNA4, PMVK, PGM1, CARHSP1, ST13, SPART, MRPL19, OLA1, SIGMAR1, LMAN2, ALDH3A2, DDX42, DHX15, CCT8, PYGL, AP2B1, EIF4B, NFKB1, BCAT2, ARPC3, LARP7, PSMC4, DARS1, MRPS27, ETF1, EIF4A3, XPO1, PPM1G, ECI2, GMDS, COPA, ATP5F1D, HDGFL2, KPNA6, FNTA, PRKACA, LYPLA2, TPM3, SLC25A11, CARS1, LRRFIP1, GRB2, RPS12, ARPC4, MSI2, ACAT2, USP39, TNFAIP8, LAMP2, FTO, RPS8, HMGCL, POLD2, PDCD6, IMPDH2, MDH2, OSGEP, EXOSC6, ASS1, CNOT1, GRPEL1, H4C1, TAGLN2, CALU, GXYLT1, RPL15, HBA1, RPLP0, DCXR, NUP43, HMGN3, RBM17, NEDD8, PPIA, MRPS22, CAPZA2, STRBP, FARSA, SRSF3, TF, UBE2R2, SRPK1, TSLIG1, BDH2, COMT, PPA1, PPP4R2, SERPINF2, MRPL38, QARS1, CALR, EEF1A1, MRPL37, EEF1A2, TBCD, ELOC, SRM, PCNA, CHD3, CMPK1, LSM7, ACTR3, EIF1, SHMT2, TIPRL, MANF, ATP2A2, TPD52L2, RACK1, SMARCE1, ANXA7, PSAT1, RPS20, NUDCD2, RTN4, CPSF7, MYH9, GART, NSF, POLD1, STIP1, API5, SEMA4F, METAP2, ETFA, RPS5, PBDC1, SCRN1, MTA2, ATP5F1A, A2M, RPL26, GOT2, BAG5, SRSF5, INVS, SRSF1, PTGES2, PSMA5, RPS14, ARL2, CAD, PREP, NTMT1, PSMD12, ORC5, MSN, IARS1, CAPZB, ZYX, NDUFS8, RPA2, NDUFAB1, TMEM126A, RPS3A, DNAJA1, VPS26A, TMEM70, CFDP1, CDV3, VDAC1, IGF2BP3, SNRPB2, THRSP, MYO1C, THOC2, TOMM34, USP5, RBBP7, CFAP298, ATP5PD, PABPC4, TMCO1, QNG1, SOD1, ZCCHC8, RPS28, CSK, NIF3L1, IPO5, APPL1, SEPTIN2, NCAPD2, ENO3, ALDOA, RPL23A, ARCN1, PDIA4, FDPS, ATP6AP1, PGLS, FN3KRP, ERLIN1, RRP12, WDFY3, NDUFS4, GLUL, ABHD14B, HNRNPAB, MORF4L2, YBX3, CDC42, DTD1, FKBP1A, EIF3K, PPP1CB, PPP1R7, SET, RAB2A, DIABLO, RELCH, PTCD3, MYG1, ACO2, MECR, NRDC, IFT27, TMPO, BOLA2, RRP1B, SRSF12, DPCD, AHSA1, OTUB1, UCHL1, AIMP2, DNM3, AKR1B1, CPSF6, TIA1, SNX4, YTHDF2, RCN2, RETSAT, LAMTOR3, ABHD10, PHB2, EIF3I, RPL14, PSMB6, TJP1, ILKAP, PGM2, ATIC, CPT2, PPAT, RPF2, PSMD8, ELP4, ATL2, PPID, AK6, USP9Y, RGN, ESYT1, SF3B6, DNAAF5, LAMP1, CELF1, HNRNPM, MAGOHB, CFAP20, NUDT21, CYP51A1, MPST, PGM3, SMS, STRAP, EEF1E1, CUTC, PDLIM1, PAFAH1B2, CA8, EIF2B4, PLIN3, DNAH17, TOM1, MCL1, AHCY, DTYMK, SF3B2, SORD, AKT1S1, ZNF428, ATG4B, PSMB2, SKP1, PFKFB3, EFHD2, MTX1, PZP, ATP6V0D1, LRRC40, XPO4, GEMIN4, CDK5RAP3, SMARCC1, UPF1, TBC1D15, LOXHD1, FES, AHSG, RPS9, RPS15, PCBP1, NDUFB10, GLOD4, PDCD10, CCT2, NVL, IPO9

Column: 41467_2025_60144_MOESM3_ESM.xlsx-RMY-186-1_Proteins-Gene_name
Genes (1772): MKRN2, MAT2A, ANKRD17, SNRPG, WBP11, RFC3, RPUSD3, ACIN1, SSBP1, VDAC2, TIMM23, EEF2, IGBP1, RPL13, MBD3, BIRC6, ZCCHC8, NUP160, IFRD1, SNRNP70, ANAPC1, RRP15, CHTF18, KHSRP, MRPS2, SURF4, NCLN, NAP1L1, CDKN2AIP, RPS4X, HDAC1, CNNM3, PPP6C, RPL17, RPL28, DNAJC7, TUBB2A, TJP1, SMC2, MRPS31, PRKDC, THUMPD3, ZNF512, RUVBL1, YARS2, MTDH, PC, CDC25C, ALDH18A1, TMA16, TXLNA, COQ8A, HEXIM1, CPSF3, TUBB3, NVL, ERGIC3, DDX17, NDUFA8, FTSJ3, CAMSAP3, RPS18, SLC25A1, SUPT5H, WASHC5, AFG3L2, WRNIP1, NOP2, ABI1, CDC123, CRKL, TRIM32, CCDC47, EIF2S3, EIF3D, SUPT4H1, NDUFC2-KCTD14, NONO, IFT57, C2CD4D, STAU2, NCAPD3, TMPO, CLINT1, EXOC6, RIF1, RPL9, C9, TIMM17B, HADHA, HP1BP3, PARG, DNAAF5, RPS6, FUS, SF3B1, SEC23A, HSPH1, NCAPG2, LAS1L, RRM2B, NIFK, GPS1, PKN3, MSI1, RPL11, COG3, TUBGCP2, POP1, DCAF1, PYCR1, PDIA6, PHGDH, TMEM126B, RPL23A, COPS7B, GNL3L, DDX39B, ACTG1, HNRNPA3, ETFA, ASCC2, EXOSC10, BOP1, EIF4E2, RPF2, CALM1, TCP11L1, GTF2F1, ANKRD27, GXYLT1, TNPO1, EIF3A, SPTLC2, HSPA14, YWHAQ, PURA, POLR2H, VPS4A, BMS1, INTS5, SRSF7, TRIP6, RPS3A, H1-10, PFAS, NUP153, RPL21, SLC25A5, HDLBP, HSP90AB1, EIF3L, PYCR3, MRPS35, BCAP31, ANAPC7, CRNKL1, PRAME, DDX3X, MRPS22, PRKAR1A, MAP2K4, EXOSC8, SF3B6, CDC23, SESN2, NRDE2, RFC5, AFG2A, MCAT, CABIN1, FBLN1, DYNC1H1, EXOSC2, ALB, PTBP1, WDR6, GTF2H2, COMMD3, PDXDC1, PRPF19, AP3D1, AGK, PHF5A, INTS11, PDCD2L, MIF, XRN2, GPATCH4, PIK3R4, AARS2, FHL3, PSMB1, HNRNPDL, HNRNPL, DOCK7, PTCD3, DEK, NDUFS8, RPL23, CTR9, TMEM126A, SIKE1, FRG1, ALDH1B1, DSP, MIOS, EXOSC3, SEC61B, PRPF6, TRAPPC1, XPO1, ZRANB1, CSNK1A1, PHKA1, NDUFV2, RANBP6, TRIM26, VWA8, RBM42, IRAK1, ACLY, MED12, RPL29, LGMN, MRE11, SMG7, MTR, DDX11, PA2G4, RTRAF, DDX10, PRDX3, ATP2A2, MPDU1, RBM10, AP2M1, RSU1, DDX21, RCN2, RPS28, RPS6KA3, ORC5, ILF2, DKC1, LIMA1, SLX9, ADGRL3, MCL1, RNF113A, FLII, SAMHD1, CLGN, CCT2, MTHFD2, STRN, HSD17B10, GTF2F2, NUP210, PPM1F, HUS1, PSMD3, ACTB, NDUFAF3, VPS51, GLT8D1, POLR1C, NCDN, HUWE1, PYCR2, HSDL1, LRPPRC, SLMAP, SMARCC1, EIF2B3, CLASP2, RACK1, TIMMDC1, ANKRD52, TTK, VTN, ACAD11, CCDC97, MOGS, ATP5F1A, NDUFA6, PSMC2, PRPF40A, RTCB, FKBP8, RPL36AL, PLD2, HK1, YME1L1, AFDN, UBXN8, C17orf75, CAPZA1, GTF2H3, C11orf98, CDC42EP1, TES, RPL5, ATAD3B, ATP6V0D1, FAM120B, AARS1, DHX15, CDC7, MRPS21, CCT6A, CIAO2B, ARL1, SDCBP, PCNA, MTX1, GMPS, LSM3, RBM26, RPL3, KNTC1, RPS21, SLC4A7, CASK, PPIL4, USP54, MMS19, LDHB, SDF2L1, EXOC7, BCAS3, HSPA1A, CAPRIN1, MON2, RBBP4, SLC25A11, COPS5, DDX27, FASTKD1, ATP5PO, RAB10, TBL2, SCAF4, PDLIM5, DHX34, EIF1AX, PSMD7, RPN1, STARD9, TEX10, SMARCE1, MAP2K7, UBE2S, MCM7, TMOD1, HSPB1, HNRNPH1, RNF187, RNASEH2A, ATP5MF, DDX50, EBP, FAM91A1, CPSF7, ZNF326, MED1, SMARCD3, PWP2, BTF3, RBM28, MYBBP1A, TELO2, CNIH4, PREB, PRKACB, FN3KRP, EXOSC7, GEMIN5, ERCC2, RFC2, FMR1, CEP78, IK, ZYX, NOB1, ZW10, GCDH, ILK, DERL1, FASTKD4, TUBA4A, LARS1, MORF4L2, ATP1A1, IARS1, PPP6R1, HBS1L, NT5DC2, ECHDC1, DDX5, IMP3, NOM1, USP1, BCKDK, CTNNA1, RAD51C, ALKBH5, TUBB2B, PRDX2, RANBP9, RBMX, DARS1, PPP6R2, PRMT5, GNA12, ATP6AP1, BLM, CDK5, CEP170, STK3, RPL8, LIN9, UBE2R2, GTF2I, ZC3H7B, POLR2E, PSMD13, RPL18, ZNF277, MAD2L1, PNO1, IDH3A, TUBA1A, UTP18, PSMA5, GRWD1, REPIN1, CYBA, RNF2, ADAR, GPKOW, RHBDD2, FOXRED1, NPRL3, ZC3H11A, UFL1, GLUL, IDH2, THOC2, GAR1, NKRF, IDH3B, NAV1, CTPS1, OSTC, AUP1, PCBP1, EGLN1, MRPS23, CHLSN, LIN7C, KIF2A, MRPL10, NME1, EXOSC4, TCERG1, NACA, SMN1, DCAF7, PDK1, GNPDA2, CSTF2, ICE2, HNRNPH3, SF3A1, DNAJA2, CEP63, EMD, PSMD8, HROB, EIF4A3, STT3A, P4HB, HAX1, NAP1L4, MRPL3, TRAF6, ARAF, TIMM17A, GCAT, HDAC2, PI4KA, RAB3GAP1, TFB2M, EEF1B2, RAB11FIP1, SYF2, RPL35, UQCRFS1, INTS14, CCDC124, PSMB4, SNRPD2, MT-CO2, MTHFD1L, VCP, PWP1, OSBPL8, ZC3HAV1, XRCC5, NUP133, DIMT1, SMPD4, RAD9A, SEC24A, MID1, MAGED1, PLK1, HNRNPAB, HSPA4L, MTOR, MNAT1, CPSF6, PELP1, RUVBL2, RPL12, CAD, RPL36, RIOK2, NUSAP1, DDX46, PLOD1, COPB2, C1QBP, EIF2B5, CNBP, DCXR, NCSTN, ATP6V1A, TOP2B, P3H3, SFXN4, ANP32A, HIRIP3, STK4, RC3H1, ILF3, NDUFS3, BAG2, AIFM1, COQ8B, RPL39, CCT8, TIPRL, ATP5F1B, PRRC2C, RPL7L1, NOP56, MRPS27, ZNF787, TCF25, RPL30, KNOP1, ENO3, RPS14, PELO, CTNNBL1, COPZ1, PHB2, GUCY1B1, RPL22, PARP1, TARS3, PSMD4, HSP90B1, RPL37A, USP27X, TRPC4AP, AMBRA1, ATP6V1H, RCN1, ABCE1, GTF2B, SLC35F6, HLA-B, SKIC2, NUP107, CUL4B, ESF1, GCN1, CTBP2, LPGAT1, PABPN1, EIF2B4, GLYR1, ABHD14B, MAIP1, SFPQ, EWSR1, LRRC14, RAE1, NPLOC4, MRTO4, LDHA, GNAS, PARS2, CHTOP, EIF2AK2, SMARCA5, RIOX2, FBXO7, CKMT1A, HEMK1, HSD17B11, CHAF1B, TRMT112, HLA-C, NKIRAS2, MAP4, HAUS8, PRPF39, RPP30, COPB1, NDUFA11, MRPS18B, HNRNPD, MRPS17, RPL18A, MCM6, PLAA, UPF1, PGRMC1, PJA2, RPS3, KARS1, STAU1, KLHL11, APOOL, PICK1, RBM3, RPS10, TUBB6, EDC4, TARDBP, RAF1, SQSTM1, FHL2, MTREX, ELAC2, VPS53, DCAKD, TRA2A, ME2, CCT3, CYFIP2, AKAP11, CPSF4, MTFR1L, XPO6, ELP5, DNAJA3, MTA2, COPS2, SYNRG, CCDC6, NSUN2, OAT, EDC3, USP10, RPN2, TFB1M, STIM1, TMEM33, TMCO1, SMARCAD1, GRSF1, TOMM20, THBS1, EIF3J, COPS3, SNRPD1, SEL1L, YJU2, HDHD5, LASP1, IRGQ, RBM6, H1-2, ELP4, LRRC1, CHPF2, DLAT, MPHOSPH10, CSNK2A2, HEATR6, NCKAP1, TOMM70, HNRNPA0, TCP1, SMC3, CHERP, BBX, METTL13, RPS13, FHL1, PPIB, ZNHIT2, PGAM5, PSMB7, NDUFS5, TMEM263, AP2A1, RTCA, NOL11, CYFIP1, SRPRB, TBCD, TXNL1, TAF4, RRP1, TIMM44, LRCH2, NUCLEOLIN, MED24, SSRP1, TOR1AIP1, ERAL1, NSA2, PRRC2A, RNF138, MRPL16, HEATR1, PAM16, ETF1, MTMR3, UBAP2L, CLPX, STRN4, ABI2, LUC7L3, GEMIN4, CYP51A1, YWHAZ, NCAPH2, PHAX, RPL32, SCAF8, CCT7, P3H4, FASTKD5, KPNB1, SNRPF, NUBP2, COPG2, MAPK6, MFAP1, PSMB2, PLEKHA5, RPS25, SIN3A, TSEN34, RCC1, CTNNB1, USP7, PKM, ELP6, RBM14, ZCCHC3, MPG, KIFC1, RPL13A, DYNLL2, ZNF805, XPO5, TRAFD1, CCT4, DNMBP, ATP5MK, NAA16, MTA1, RBM8A, ITIH3, RPL22L1, HELLS, PQBP1, MICU2, MATR3, SRP14, RCHY1, TPP1, RPL4, ACAD9, BCCIP, NDUFS2, USP39, APBB1, SNW1, YBX3, ZNF143, INTS1, SMAD5, RRS1, PSMA2, C8orf33, CHAMP1, DHX57, IGF2BP2, CKAP5, SETX, PRPF8, FNBP4, SEPSECS, PPP2R1B, MCM3, NUBPL, RPL10, CTTNBP2NL, RPAP1, AMOT, INTS3, GART, COG2, TRIP13, ATRIP, POLR2B, MRPS26, PSPC1, BAG6, TRIM4, RPS27A, SET, MAZ, PPAT, TTC27, ACTA1, PYGL, FBXL12, CNOT8, POLDIP3, SRSF3, BRIX1, ASB3, PSMB5, COPA, ZKSCAN8, EXD2, SACS, SAAL1, CHD1L, MRPS7, SNAP47, DYNC1LI1, SHMT2, RBM4, PRKACA, WDR41, AGTPBP1, ECD, PCMT1, SLC25A14, STK25, CSRP2, OXA1L, GALK1, AP3M1, POTEE, MYL6, SRP9, NDUFA9, PJA1, ATM, EIF3M, CSNK2B, ALDH2, YTHDC2, GNL1, PSMB6, ACADM, CKAP4, PIGS, TCAF1, ESS2, PSMB3, KIF5A, FBXL19, TRIM65, SRSF10, KIN, ERGIC1, PDS5A, LYPLAL1, ZNF768, SERBP1, ACTL6A, RSL1D1, GLE1, IGHMBP2, SFXN2, STAT3, CEP44, AAAS, ZNF207, MAP1S, STRAP, RPS12, STRBP, EIF4G2, TAB1, LIMD1, SUCLA2, ABCF2, TSPYL1, DCP1A, DDX24, ZRANB2, SRSF1, ASCC1, YTHDF2, UBE3C, POLR3C, UMPS, EXOC3, NME2, HNRNPU, RPL14, CPSF2, DLG1, RBM25, CCDC22, BYSL, CDK2, TOP1, LSG1, KNL1, SLC25A6, PSMD1, CDK7, FAF2, MAP2K2, SMYD3, WTAP, CDCA4, SLC25A12, CEPT1, NOP58, TIMELESS, ZNF146, SRSF11, MRPS5, DDX39A, WDR12, PHB1, DHX9, DPCD, GNL2, TSR1, VDAC3, TRA2B, KDM3B, HTATSF1, TOMM22, PDHB, H2AC20, RBM22, STAT1, BAIAP2, DDX47, SSR4, GTF2H4, NHSL1, NDUFA5, LBR, DIAPH3, FAU, RRBP1, PATL1, FASN, CNDP2, CDK11B, TM9SF3, LRRC59, UTP3, TUBGCP4, PLS3, PRSS3, LAP3, MTHFD1, YBX1, TIMM50, RPS15A, DBR1, CSE1L, BZW1, LARP1, QPCTL, SKP1, PRPF4, NPM1, ENO1, IFIH1, RINT1, MAGT1, VIM, IDH3G, ATXN2L, HNRNPC, MRPS34, DICER1, EIF3I, MRM3, LRRC41, TPI1, ACAT1, HAUS5, FASTKD2, ATP5PB, SLC16A1, RPLP1, RNF31, ZFP36L2, MAGED4, SF3B2, XPNPEP3, SF3B3, COG5, GANAB, DYNLT1, PSMC3, SLC25A10, GTF2H1, NUMA1, UBE2G2, MASTL, ALG1, PPIL2, NUP155, THOC3, DHX37, TOP2A, MARS1, RIOK1, ZNF24, HADHB, SMG9, THRAP3, DDX18, PSMA4, NUP205, ELP1, SKIC8, BCR, SSB, SNRNP40, HDGFL2, POLDIP2, RPSA, CENPU, HCFC1, PPFIBP1, PISD, SAMD4B, FKBP10, U2SURP, IQSEC1, TCOF1, SCD, STRIP1, UQCRC2, AHCYL1, TUBB, SRR, RLIM, SMC4, TJP2, RPS9, SF3B5, ZSWIM7, RADX, HECTD1, SLC25A3, CCNH, SHCBP1, EIF2S1, ELAVL1, GTPBP4, SCNM1, UTP14A, UBR5, SPATS2L, UBXN1, CSDE1, WDR77, PSMD14, HNRNPH2, AP2B1, HSPA12A, AAR2, TXN, BCAS2, MED28, TBC1D9B, U2AF2, NOP53, ARHGEF2, MAEA, LEMD3, PAF1, TBC1D10B, KPNA6, LSM12, TUBA4B, PUF60, RDX, RAN, ATP2B1, SEC13, CIAPIN1, SCO1, IARS2, VAC14, EXOSC5, SERAC1, POLRMT, RBM7, COMMD4, SF3B4, LRRFIP2, EEF1E1, CUL5, LTV1, EXOC2, ARMC6, LYAR, HEATR3, KPNA2, CHP1, SDAD1, HNRNPF, SLC25A22, RPL7A, HK2, HNRNPA1, ERLIN1, EBNA1BP2, DDX6, YWHAG, SSR1, IPO9, SLIT2, HAUS6, EIF4A2, RPS27, CIRBP, ATAD3A, NOP14, HSPA4, AP1M1, RPP40, PPP6R3, BIN3, G3BP2, EIF6, CANX, CBX2, RANGAP1, DNAJC10, SRP68, TRAF2, SRSF2, SNRPB2, NCAPH, ERCC6L, STRN3, TARS1, PANK4, XPOT, CBS, WARS2, ATP1B3, PPP1CC, TUBAL3, CEBPZ, H2BC18, DHX36, YJU2B, CNN3, CWF19L1, AP2S1, SPTLC1, RPS5, CYC1, IPO4, NIPSNAP1, IRF2BP2, DPF2, ILDR1, NELFCD, MRI1, PMPCA, CHD4, WDR48, MBNL1, STX18, TSLIG3B, RPS2, PPIA, CDC73, FLAD1, COQ5, TECR, RARS1, MTERF3, SAE1, GPRASP2, CUL2, NUP188, MCM5, COX11, GTF3C2, FNBP1L, FUCA2, UNC45A, MED23, NDUFA10, SERPINH1, NUDT21, ARF4, AAMP, SRSF6, HSPBP1, STK39, DIS3, RBM17, EFTUD2, ALDH3A2, TSLIG3A, PUM1, KBTBD3, PYM1, ACOT8, COPE, CIAO1, FXR2, AURKA, IQGAP3, NDUFAF4, CNTNAP4, RASEF, DUSP9, DAP3, METAP1, AIMP2, RPL15, USP9X, GLUD1, CTTN, PPAN, WDR18, PRPS2, DNAJA1, PDLIM7, NPM3, RPL19, PPP2R2A, GIGYF2, ZC3H8, SPART, RPS29, ZNF629, LARP4B, NSUN5, POLR2I, RPL26, GEMIN2, PSMA7, COXFA4, GTPBP10, IPO5, IRS4, PSMC6, TCEANC2, POLD1, AP3B1, DARS2, NID1, HSDL2, EEF1A1, SEC61A1, ZNHIT6, ALDOA, BICD2, AFG2B, YWHAE, SCFD1, PIP5K1A, GNPDA1, BUB1, SUPT16H, SNRPA, EIF4A1, RPLP0, RCC2, SENP3, DNAJB6, EIF4G1, NCAPD2, MLF2, TANGO6, NUP85, RBM39, CSNK2A1, RNF114, RPS16, WASF1, ZC3H4, WDR82, RPS17, RPL6, ARFGEF2, RPS20, GIT2, THADA, ERLIN2, RPS8, SNRPD3, RPL7, ELOB, UPF3B, GET4, TBL3, ZNF66, PPP2R1A, HNRNPUL1, TBCK, IFRD2, HSPA5, FYTTD1, TARS2, POLD3, WDR5, SLC25A40, CRTC2, FANCI, OSBPL9, PSMD2, PPP1R15B, SFXN1, IGF2BP1, SF3A3, PHF6, DSG2, DDB1, ALYREF, RPL27A, BRAT1, OGA, G3BP1, U2AF1, DDX41, TMEM70, RPL38, PTPMT1, GBF1, SLC1A3, GAPDH, PDK3, PAWR, SALL2, PSMD6, EXOC5, STOML2, IPO11, LZIC, UCK2, SUCLG1, GLA, RBBP6, HNRNPA2B1, EXOC1, AHSG, ARMCX3, QRICH1, CTNND1, ATXN10, DHRS7B, GATAD2A, SRRT, PATZ1, SUB1, NXF1, POLE, RPS26, RRP12, FOXRED2, NDUFS1, ZNF281, FANCD2, RPL27, ASPH, ATL2, HGH1, SRPK2, SLC3A2, MSH3, C19orf53, UHRF1, CDC34, RPS27L, EIF3CL, RPS15, AHSA1, ECT2, CAND2, HSPD1, P4HA1, FBL, ZC3H14, FOXK1, LUC7L, TFIP11, SEC23B, DTWD2, PIGT, DNTTIP2, QARS1, MCMBP, DHX29, PSMA3, LRRFIP1, SMARCB1, GLRX3, RBBP7, CSNK1E, RANBP2, UBL4A, NCBP1, PSME3, NUP62, EIF3E, DNAJC21, RPLP2, GARS1, EARS2, FAR1, DRG1, POLR2A, ERICH1, TRMT10C, PSMD12, TFRC, ACTR2, RPS24, HNRNPK, TADA1, PABPC1, PMPCB, COIL, PSMC4, SLC39A7, ACADSB, DDX20, SNRPC, DNAJB12, CCDC86, IMPDH2, TUBG1, CNOT9, BCLAF1, SLC25A13, SART1, MAP2K3, PFN1, NMD3, YARS1, RFC1, KDM1A, FKBP3, SLC25A20, MOB4, SKIC3, LTN1, DYNC2I2, RRN3, CFAP20, SLC25A19, AURKB, XAB2, ANAPC5, XPO4, RPL35A, TTI1, ESYT2, NOC2L, PSMD11, POLR2C, ORC4, EIF2S2, RPL24, ARAP1, PSMA6, PDCD6, PALD1, OPA1, DPM1, DNAJB1, FXR1, KPNA4, ZC3H15, ZFP2, NOC3L, RBAK, CDIPT, CDC20, ZNRD2, MDN1, BTAF1, DHX40, SRPK1, TXNDC5, SND1, HRNR, FARSB, PLEKHA8, CLNS1A, TRIP11, SPC24, SMC1A, AP1B1, USP16, MCM4, TBC1D5, MICOS13, ABCF1, RPS23, NLRX1, PES1, ARCN1, HNRNPUL2, MZT2B, EIF5B, PABPC4, RBM34, PSMG1, DGKE, IPO8, HACD3, UBA1, MRPS9, PNPT1, CKB, ALDH1L2, SSR3, SERPINC1, SRSF4, ZWILCH, XRCC3, FPGS, NUP93, LPCAT1, KPNA3, CACYBP, C1orf35, MPP7, NEK7, TRAK1, IPO7, HNRNPR, BORA, SLC1A5, SEC16A, EIF3H, ESYT1, EIF3F, PPP2CA, CNOT1, SRSF5, GFM2, DCTN1, TUBA1C, GATAD2B, RFC4, CDKAL1, LMNB1, KCTD5, RBM15, ADNP, THOC6, SEPTIN2, KDM3A, RSAD1, SNRPE, EXOC4, COPG1, RTF1, BZW2, GNL3, CCT5, KDM5C, DDOST, RPS19, NEMF, BUB3, PSMC1, DIDO1, MRPL39, STIP1, TUFM, BSG, NR2F2, DHCR24, DHX16, YWHAB, WDR11, HAUS7, KDELR2, SLC25A4, PSMC5, EPRS1, SUN2, PSMA1, DDX1, PRPF38A, CLASP1, RPP38, ERH, RPS7, PCBP2, TRIM25, PAXBP1, NPEPPS, SNRNP200, APC, EIF3B, EIF2B2, CDC45, PRIM2, EXOSC1, KIF23, LARP4, LIMS1, SF3A2, MAP7D1, HNRNPM, NSDHL, POLR3A, PEX1, ATP5F1C, NELFB, NDUFA13, RBM27, RADIL, RRP1B, ECPAS, SLC25A15, LARP7, RPS11, LONP1, PEX3, TRIP12, ACOT9, HSP90AA1, RIOK3, CNP, KRI1, TOR1AIP2, AKAP8L, DDX49, ZNG1B, H4C1, SNRPA1, SFSWAP, HPS6, MAGED2, HACL2, SYNCRIP, TRIM28, TRIM9, MT-ATP6, SRRM1, HSPA9, YWHAH, MSH2, XRCC6, CARNMT1, CDC5L, CIP2A, MSH6, DNMT1, PRDX4, LCK, PEX6, PRKAG1, GNPTG, SACM1L, EXOSC6, NCAPG, CALU, DHX30, NAMPT, CDK1, ELP3, GPATCH8, TMOD3, PRDX1, BABAM2, FIP1L1, PCK2, CHD6, KIF2C, PRKRA, RPL26L1, TUBB4A, MRPL4, GSTP1, RBFOX2, ZC3HAV1L, RACGAP1, SKAP2, IMP4, RPL10A, PRPF3, MAP1B, HSD17B12, NOC4L, SPC25, SDF4, IGF2BP3, RABL2B, SOX12, TRAPPC5, H3-3A, EEF1G, NOP9, NSF, TUBB4B, RIC8A, LTF, ZNF503, LUC7L2, SF1, SNRPB, HSPA8, OBI1, ANKHD1, CLPB, CAND1, EXOSC9, FARSA, NMT1, RARS2, SRSF9, TNPO3, NOP16, SRP72, TRMT1L, VAPA, RPL31, CHPF, DDX54, RO60, TSTD2, IMMT, ADRM1, PTBP2, KHDRBS1, RPL34, URB1, PSMD10, SEC22B, RRM1, ANKRD28, GTPBP1
